Source: Rummagene, which extracts columns of genes from supplementary tables. Genes are given as human symbols even where the study used another organism, and not in the table's order.

Genes (9): MT-CYB MT-ND1 MT-ND6 MT-CO3 MT-ND2 MT-ATP6 MT-ND4 MT-ND5 MT-CO1
Column: 41467_2024_45446_MOESM1_ESM.pdf-17-Unnamed_1

Genes (10): MT-ND3 MT-ND2 MT-ATP6 MT-ATP8 C2 MT-ND6 MT-ND4L MT-ND5 MT-ND1 MT-ND4
Column: 41467_2024_45446_MOESM4_ESM.xlsx-Sheet1-Unnamed_2; 41467_2024_45446_MOESM9_ESM.xlsx-Homoplasmies-Unnamed_45; 41467_2024_45446_MOESM9_ESM.xlsx-Homoplasmies-Unnamed_53; 41467_2024_45446_MOESM9_ESM.xlsx-Heteroplasmies-Unnamed_47; 41467_2024_45446_MOESM11_ESM.xlsx-Figure_1I-Unnamed_0

Genes (9): MT-ATP6 MT-ND5 C2 MT-ND3 MT-ND4 MT-ND6 MT-ND1 MT-ND2 MT-ATP8
Column: 41467_2024_45446_MOESM9_ESM.xlsx-Homoplasmies-Unnamed_61

Genes (5): MT-ND5 MT-ND4 MT-ATP6 C2 MT-ND1
Column: 41467_2024_45446_MOESM9_ESM.xlsx-Homoplasmies-Unnamed_69

Genes (8): MT-ND3 MT-ND4 MT-ND2 MT-ATP6 C2 MT-ND4L MT-ND1 MT-ND5
Column: 41467_2024_45446_MOESM9_ESM.xlsx-Heteroplasmies-Unnamed_56

Paper: PMC10858059
